Paper: PMC11753365
Gene lists read by software from the paper's tables and supplementary files (Rummagene). Names were converted to human gene symbols, whatever the organism studied; row order is not kept.

Column: 41594_2024_1381_MOESM1_ESM.pdf-2-Unnamed_1
Genes (5): CDK5RAP1 C5 PLAC8 C4A POLR3F
